Source: Rummagene, which extracts columns of genes from supplementary tables. Genes are given as human symbols even where the study used another organism, and not in the table's order.

Genes (722): ABCA1, ACADS, ACSBG1, ACSBG2, ACTN2, ADAMTS5, ADAR, ADD3, ADGB, ADGRF1, ADGRG6, ADH1A, ADIPOR1, AFDN, AHNAK2, AIPL1, AKR1C4, AMELX, AMPD1, ANAPC5, ANKRD26, AOC3, AP1M2, AP5S1, APCS, APOBEC1, ARHGAP22, ARHGAP4, ARHGAP8, ARID4A, ARIH1, ARL1, ARPC5L, ARSL, ASAP3, ASIC2, ASMT, ASPN, ATAD2, ATP10A, ATP11A, ATP2B3, ATP5F1C, ATP5MC2, ATP5PD, ATP6V1G1, ATPAF2, ATXN7, AZU1, B3GALT5, B4GALT4, BCAP31, BMERB1, BPNT2, BRD8, BST2, BTN2A2, C22orf31, C4BPB, C7, CACNA1S, CAPN11, CASP8, CASQ1, CBS, CCDC102B, CCDC181, CCDC59, CCDC90B, CCL1, CCL17, CCL19, CCN2, CCND1, CCND3, CCNI, CCR1, CCT7, CCT8L2, CD177, CD5, CD6, CDH1, CDH10, CDH6, CDH8, CDKL1, CDKN1A, CDO1, CDS1, CDV3, CDX4, CDY2A, CELF2, CELSR3, CENPI, CENPO, CENPS, CEP112, CFAP68, CHAF1B, CHCHD2, CHGA, CHI3L1, CHI3L2, CHP1, CHPT1, CHST12, CILK1, CIRBP, CLCA4, CLCNKB, CLDN1, CLDN4, CLEC11A, CLEC3B, CLEC4M, CMPK1, CNGA3, CNIH3, CNP, CNTF, CNTN6, CNTNAP2, COG4, COL10A1, COL4A1, COL8A1, COMMD1, COMMD4, COQ10B, COX6A1, COX6B1, CPA1, CRTC3, CRYGC, CSRP2, CTF1, CTSA, CTTN, CWH43, CYCS, CYP26B1, CYP2F1, CYP3A4, CYP3A7, CYP4B1, DBNDD1, DCBLD2, DCPS, DDAH2, DDX25, DDX46, DDX56, DDX60, DEFA4, DKK1, DMC1, DNAAF5, DNAI7, DNAJC12, DOCK2, DRAP1, DRD4, DSG1, DSN1, DTNB, DTX3, DYNLT1, EBF2, EEIG1, EIF1, EIF1AY, EIF4A2, ELOVL2, ELOVL4, EMSY, ENPEP, ENTREP1, EPHA7, EPPIN, EPYC, ERBB4, ERMAP, F9, FA2H, FABP3, FABP6, FAM135A, FAM3C, FAM50B, FAT4, FBXW10B, FCGR3A, FCGR3B, FERMT1, FGF20, FGFR2, FGG, FHIP2B, FHL1, FLG, FLRT2, FNDC4, FOLR1, FOXD3, FRMPD4, FRRS1L, FRY, FSCN1, FUT4, FXYD7, FZD5, FZD7, GABBR2, GABRA2, GABRB2, GALNS, GAPDHS, GATA1, GBX2, GCNT1, GFOD1, GHITM, GHRH, GIP, GJA4, GLP2R, GLRX5, GMPR, GNAS, GNGT1, GNPTAB, GNRHR, GP9, GPLD1, GPR135, GPR143, GPR85, GRAP2, GREB1, GREM1, GRIK1, GRIK2, GTPBP3, GUCA1A, GUCY2C, GUCY2F, GULP1, GUSB, GYPC, GYPE, GZMM, H2AC6, H2BC21, H2BC5, H3-3B, HAP1, HAX1, HBE1, HECA, HECTD4, HERC5, HERC6, HEY2, HGD, HIGD1B, HLA-E, HLF, HMGCS2, HNRNPA2B1, HNRNPK, HNRNPR, HOMER2, HOOK2, HOXA7, HOXB9, HOXD13, HOXD3, HP, HPGDS, HPSE2, HR, HRH1, HSD11B2, HSD3B1, HSPA4L, HTR2C, ICAM2, IDI1, IFI27, IFI44, IFI44L, IFI6, IFIT1, IFIT3, IFITM2, IFNA1, IFT54, IGFBP5, IGSF1, IK, IL11, IL15, IL1A, IL2RB, IL3, IL36G, IL37, IL5, IL5RA, IMPG1, INVS, IRAK1, IRAK4, IRF9, ISG15, ISG20, ISOC1, ITGA1, ITPKB, IVD, JMJD6, JPH2, KALRN, KAT2A, KAT2B, KCND1, KCNE4, KCNH6, KCNJ16, KCNJ4, KCNK5, KDM5A, KLC1, KLHL29, KLK3, KLK6, KLK7, KNG1, KRT20, KRT35, KRT6A, KRT7, KXD1, LAIR2, LAMB1, LAP3, LARP7, LCAT, LCP2, LECT2, LGR5, LLGL2, LMO7, LOC124903372, LOXL2, LPA, LRCH1, LRCH3, LRRC1, LY6E, MACF1, MAD2L1BP, MAFB, MAGEA4, MAGI2, MAML3, MAP2, MAPK6, MATN2, MATR3, MBNL2, MCM6, MCOLN3, MCPH1, METTL25B, METTL2B, MGST3, MISP, MKRN3, MKS1, MMP1, MMP16, MOK, MORC1, MPZL2, MROH9, MRPS18B, MRPS2, MSLN, MSX1, MSX2, MUC13, MX1, MYBL2, MYEF2, MYF6, MYH1, MYH10, MYH13, MYH8, MYL11, MYL12A, MYLIP, MZB1, NAP1L4, NAPA, NBEAL1, NBEAL2, NCAPD2, NDUFA7, NDUFA9, NDUFB1, NDUFS1, NDUFS5, NEBL, NEIL1, NELL1, NETO2, NEUROD1, NEUROG2, NFKB2, NHLH1, NKG7, NLGN1, NLGN4X, NNMT, NOD1, NOL10, NOVA2, NOX1, NOX4, NPPB, NPR3, NR4A3, NRIP1, NTF3, NTS, NUSAP1, NXPE4, NYX, OAS1, OAS2, OAS3, OASL, OCLN, OLFML2A, OSMR, OTUB2, P2RX5, PALS1, PARP12, PARP16, PCDH11X, PCNP, PCP4, PCSK5, PCSK7, PCYT1A, PDE10A, PDE3A, PDLIM1, PEX2, PF4, PGAM2, PGK2, PGR, PHACTR2, PHF14, PIP4K2C, PIP5K1C, PIR, PLAC8, PLAT, PLCXD1, PLG, PLOD2, PLPPR3, PLSCR1, PLXNB3, PML, PMPCB, PNRC2, POLR2J, POPDC3, POSTN, POU2AF1, PPARGC1A, PPFIBP1, PPIC, PPP2R2A, PRKD1, PRLR, PRR11, PRSS1, PSG11, PSG3, PSG5, PSMA6, PTGDS, PTGES, PTHLH, PTPN21, RAB1A, RAB40A, RAB40B, RAB5A, RABGGTA, RAD54L2, RAI2, RANBP9, RAP1GDS1, RASAL2, RBL1, RBM15, RBM22, REG3A, RELN, RFX4, RIBC2, RIF1, RIGI, RLN1, RLN2, RNASE3, RNF10, ROPN1, RPA1, RPL11, RPL18A, RPL37, RPS27A, RPS27L, RPSA, RSU1, RUFY3, RUVBL2, RXFP3, S100A7, S100A7A, SAGE1, SAMD9, SARAF, SATB2, SCAF8, SCARF1, SCLY, SCN10A, SCN1A, SCN5A, SEC14L2, SEC61G, SEC62, SEMA3D, SEPTIN8, SERPINB13, SF1, SFRP1, SFTPC, SH3BP5, SH3PXD2A, SHFL, SHISAL1, SHPK, SIGLEC8, SIK2, SIRPG, SLC12A8, SLC15A1, SLC16A1, SLC16A8, SLC22A11, SLC25A36, SLC28A2, SLC29A2, SLC2A10, SLC35F2, SLC35F6, SLC38A4, SLC39A4, SLC66A3, SLC7A2, SLC9A2, SLC9A7, SLC9D1, SMAD4, SMARCE1, SMG5, SMPDL3B, SNCA, SNX16, SP140L, SPAM1, SPATA31C2, SPG7, SPOCK1, SPTBN5, SSBP3, SSPN, ST6GALNAC5, STAP1, STATH, STIM1, STK10, STK26, STOM, STX11, SULF1, SULT1A2, SULT1E1, SYN2, SYNDIG1, SYNE2, TAAR2, TAB2, TATDN2, TBCEL, TBL1Y, TBX3, TBX6, TCF20, TCF21, TCHH, TCL1B, TCP11, TCTN1, TDRD7, TENT4A, TENT5A, TF, TFDP1, TFPT, THAP10, THEM6, THNSL1, THSD7A, THUMPD2, TLL1, TLR3, TLX1, TM4SF1, TMA16, TMEM231, TMEM59, TMLHE, TMOD2, TNFAIP3, TNFAIP8, TNFSF15, TNNT2, TPX2, TRA2B, TRADD, TRAPPC4, TREX1, TRIM15, TRIM31, TRIM48, TRPC6, TRPM4, TRPV2, TSC22D2, TSPAN12, TTF2, TUSC3, TXNL1, UBE2Q1, UBL5, UBP1, UGP2, UGT8, UMPS, UNC5C, UQCR11, USP18, VAMP8, VAV2, VGLL1, VSIG10, WDR70, WFDC8, WIF1, WIPF2, WNT2B, WNT3, WNT7B, WRNIP1, XAF1, XPNPEP1, YWHAZ, ZBTB24, ZBTB25, ZBTB3, ZC3H10, ZFP37, ZFP69B, ZFPM2, ZFTRAF1, ZFY, ZIC4, ZNF135, ZNF24, ZNF250, ZNF26, ZNF273, ZNF286A, ZNF3, ZNF318, ZNF385D, ZNF408, ZNF451, ZNF518A, ZNF551, ZNF587, ZNF606, ZNF613, ZNF646, ZNF667, ZNF706, ZNF80, ZPBP
Column: 12920_2016_227_MOESM1_ESM.xls-binning-EnsemblGene

Genes (576): ABCA1, ABCA8, ACADS, ACKR1, ACSBG1, ACSBG2, ADAMTS20, ADAMTS5, ADAMTSL3, ADD3, ADGB, ADGRF1, ADGRG6, ADRA1A, AHI1, AHNAK2, AIPL1, AKR1C4, ALB, ALDH7A1, AMELX, AMPD1, ANKRD26, AP5S1, APCS, APOBEC1, ARHGAP4, ARHGAP8, ARID4A, ARL1, ARPC5L, ARSL, ASAP3, ASIC2, ASMT, ASPN, ATP10A, ATP1B4, ATP2B3, ATP6V1G1, ATPAF2, ATXN7, BMERB1, BPNT2, BRD8, BRICD5, C17orf75, C7, CA10, CAMTA1, CAPN11, CBLN1, CBS, CCDC102B, CCDC181, CCDC90B, CCL1, CCL19, CCN2, CCND1, CCND3, CCR1, CD177, CD5, CD6, CDC42EP1, CDH10, CDH20, CDH6, CDH8, CDKL1, CDO1, CDS1, CDV3, CDY2A, CENPI, CENPO, CENPS, CFAP68, CHAC1, CHGA, CHI3L1, CHL1, CHP1, CHST12, CILK1, CLCA2, CLCA4, CLCNKB, CLDN1, CLDN4, CLEC11A, CLEC3B, CMKLR2, CNGA3, CNIH3, CNN3, CNTN6, COL10A1, COL15A1, COL4A1, COL5A2, COL8A1, COMMD1, COMMD4, COX6A1, COX6B1, CPA1, CRTC3, CRYGC, CTF1, CTH, CTTN, CWH43, CYP26B1, CYP2C8, CYP3A7, CYP4B1, DBNDD1, DCBLD2, DCPS, DDX25, DDX43, DDX60, DEFA4, DIAPH3, DKK1, DKK2, DLG4, DNAAF5, DNAI7, DNAJC12, DRAP1, DSG1, DSN1, EBF2, EEIG1, EFEMP1, EIF1AY, ELOVL2, EML1, EMSY, EN1, ENPEP, ENTREP1, EPHA3, EPPIN, EPYC, ETNK2, F9, FA2H, FAABTP, FABP6, FAM135A, FAM3C, FAM50B, FAT4, FBXW10B, FCGR3A, FERMT1, FGF20, FGG, FHL5, FLG, FLRT2, FMO3, FNDC4, FOXD3, FRK, FRMPD4, FRRS1L, FSCN1, FUT4, FUT9, FZD5, FZD7, GABRA2, GABRA6, GABRB1, GABRB2, GAPDHS, GBX2, GCNT1, GFRA1, GIP, GJA4, GLP2R, GLRX5, GMPR, GNAS, GNPTAB, GNRHR, GPLD1, GPR143, GPR37, GPR85, GPR88, GRAP2, GREB1, GREM1, GUCY2F, GYPC, GZMM, H2AC6, H2BC21, HAUS6, HAX1, HECA, HECTD4, HERC5, HERC6, HLF, HMGCS2, HNRNPA2B1, HNRNPR, HOMER2, HOOK2, HOXA7, HOXD13, HP, HR, HSD3B1, HSPA4L, HTR2C, ICAM2, IDI1, IFI27, IFI44, IFI44L, IFI6, IFIT1, IFIT3, IFITM2, IFNA1, IFNA2, IFT54, IFT74, IGSF1, IL11, IL12B, IL15, IL2, IL2RB, IL3, IL33, IL36G, IL37, IL5RA, IMPG1, INHBE, INVS, IRAK4, ISG15, ISG20, ITGA1, ITPKB, JMJD6, JPH2, KALRN, KAT2B, KCND1, KCNJ16, KCNJ4, KCNK5, KDM5A, KERA, KIRREL1, KITLG, KL, KLC1, KLHL29, KLK3, KLK7, KNG1, KRT20, KRT7, LAIR1, LAMB1, LAP3, LECT2, LHCGR, LOC124903372, LPA, LRCH1, LRCH3, LRRC17, LRRC2, LY6E, MAB21L1, MAD2L1BP, MAFB, MAGEA4, MAGEA8, MAGI2, MAP2, MAPK6, MATN2, MATN3, MBD1, MBL2, MBNL2, MCF2L2, MCM6, MCPH1, MDM4, MEF2D, MEOX2, METTL2B, MISP, MKRN3, MKS1, MMP16, MORC1, MPZL2, MROH9, MRPS2, MSTN, MSX1, MSX2, MUC13, MX1, MYBL2, MYEF2, MYF6, MYH1, MYH13, MYH2, MYH8, MYL11, MYL12A, MYLIP, MYO1D, MZB1, NAALAD2, NBEAL1, NDUFA7, NDUFS1, NETO2, NHLH1, NKG7, NLGN1, NLGN4X, NOL10, NPR3, NTF3, NTS, NXPE4, NYX, OAS1, OAS2, OAS3, OASL, OCLN, OLFML2A, OR2B2, OSMR, OTUB2, PALMD, PALS1, PARP12, PARP16, PCDH11X, PCDH8, PCDHA1, PCDHA4, PCDHA7, PCP4, PCSK5, PDE10A, PDE3A, PF4, PGAM2, PGK2, PHACTR2, PHF14, PIR, PLAC8, PLAT, PLCXD1, PLG, PLOD2, PLP1, PLPPR3, PLSCR1, PML, PMPCB, POPDC3, POU2AF1, POU4F3, PPARGC1A, PPEF2, PPFIBP1, PPIC, PPP1R1A, PPP1R3A, PRKD1, PRPS1L1, PRR11, PRSS1, PSG1, PSG3, PSG5, PTGDS, PTGES, PTHLH, PTPRZ1, RAB1A, RAB40A, RAB40B, RAB5A, RAD54L2, RAG2, RANBP9, RAPGEF4, RBL1, REG3A, RGS7, RIBC2, RIGI, RIPPLY3, RIT2, RLN1, RLN2, RNASE1, RNF128, ROBO1, ROPN1, RPL37, RSU1, RUFY3, RUNDC3B, RUVBL2, RYR3, S100A7, S100A7A, SAGE1, SALL1, SATB2, SBSPON, SCAF8, SCARF1, SCG3, SCGB1D1, SCN10A, SCN1A, SCN5A, SCN7A, SEC14L2, SEMA3D, SFRP1, SH3BP5, SH3PXD2A, SHFL, SHISAL1, SIRPG, SIX5, SLC12A8, SLC16A8, SLC19A3, SLC22A3, SLC25A21, SLC25A31, SLC25A36, SLC26A3, SLC26A4, SLC28A2, SLC2A10, SLC30A10, SLC35F2, SLC35F6, SLC38A4, SLC39A4, SLC44A1, SLC66A3, SLC6A15, SLC7A11, SLC9A7, SLC9D1, SNAI2, SNCA, SPATA31C2, SPATA7, SPG7, SPICE1, SPO11, SPTBN5, SSPN, ST6GALNAC5, STATH, STIM1, STK26, STOM, SULF1, SULT1E1, SYNE2, TAAR2, TAC1, TATDN2, TBCEL, TBL1Y, TCF21, TCHH, TCL1B, TCP11, TCP11L1, TCTN1, TDRD7, TECTA, TENT4A, TFDP1, TFPI, TFPI2, TFPT, THAP10, THEM6, THNSL1, THSD7A, TLR3, TLX1, TMA16, TMEM100, TNFAIP3, TNFSF11, TNNT2, TRADD, TRAPPC4, TREX1, TRHDE, TRIM48, TRPC6, TSC22D2, TSPAN12, TTF2, TUBG2, TYRP1, UBP1, UGP2, UGT2A3, UMPS, UNC5C, USP18, VAV2, VGLL3, WASF1, WDR70, WFDC8, WIF1, WIPI2, WNT3, WNT7B, WRNIP1, YAP1, ZBTB24, ZBTB25, ZBTB3, ZFP37, ZFP69B, ZFY, ZIC4, ZNF157, ZNF24, ZNF250, ZNF26, ZNF286A, ZNF287, ZNF385D, ZNF442, ZNF451, ZNF471, ZNF551, ZNF587, ZNF613, ZNF682, ZNF750, ZNF80, ZPBP
Column: 12920_2016_227_MOESM1_ESM.xls-scaling-EnsemblGene

Genes (5): IFNA2, IFNL1, IRF3, IRF7, TNF
Column: 12920_2016_Article_227.nxml--Top_Upstream_Regulators
Caption: regulators to be IFNL1, IFNA2, TNF and IRF7; all with p-values < 2 × 10−1**3**  Top upstream regulators for differentially regulated genes. Top upstream regulators, shown by HUGO gene symbols, identified by IPA for the gene lists identified through the Binning and Scaling methods of normalisation across studiesBinning methodIFNL1IFNA2TretinoinTNFIRF7IRF3

Paper: PMC5111272
